Paper: PMC3089475
Source: Rummagene, which extracts columns of genes from supplementary tables. Genes are given as human symbols even where the study used another organism, and not in the table's order.

Column: supp_gkq1348_Qi_Liao_Supplementary_Tables.xls-Table12-The_Regulation_of_T_cell_activation_module
Caption: Supplementary Data
Genes (18): CD8B SKAP1 LCK CD96 LAT CD3D ABI3 CD4 CD27 TCF7 CD8A CD5 CD3G PRKD2 RHOH ITK TXK SIT1
